Paper: PMC8742652
Gene lists read by software from the paper's tables and supplementary files (Rummagene). Names were converted to human gene symbols, whatever the organism studied; row order is not kept.

Column: CTS-15-9.nxml--Transporter
Caption: specific transporters be evaluated either prospectively or retrospectively to support pharmaceutical regulatory filings. Table **1**  Required transporters and their organ location needed to be evaluated for an investigational new drug by the FDA, EMA, and PMDASLC22A6SLC22A8SLC22A2ABCB1ABCG2SLCO1B1SLCO1B3SLC47A1SLC47A2
Genes (5): SLC47A1 SLCO1B1 SLCO1B3 ABCG2 SLC22A8

Column: CTS-15-9.nxml--Gene
Genes (9): SLCO1B3 SLC47A1 SLC22A2 ABCB1 SLC47A2 SLCO1B1 ABCG2 SLC22A8 SLC22A6
